Paper: PMC12036101
Source: Rummagene, which extracts columns of genes from supplementary tables. Genes are given as human symbols even where the study used another organism, and not in the table's order.

Column: jcav16p2103s1.pdf-0-Gene_Symbols
Genes (46): F8, CASP4, BAK1, HMOX1, CXCR4, GSTM1, CRHR1, GPT, GBA1, EIF2AK3, IL10, SIL1, LMNA, PRKCA, ADRB2, COL1A1, MMP9, SELENOS, F2, HMGB1, APOE, LEP, ADIPOQ, VCP, CAT, TNF, RELA, ATF6, CDK5, DMD, FMR1, C9orf72, ACP1, ITPR1, RB1, DSPP, TRDN, FKBP5, FOXO1, PRDX1, CD4, SIGMAR1, PTEN, MAP2, TNFSF11, EDN1

Column: jcav16p2103s1.pdf-0-Unnamed_0
Genes (45): GJB2, CST3, PRKN, DNAJB1, CRYAB, HSPA6, ELANE, CFTR, PPARG, EDNRA, CALR, NR1H2, CASQ2, CTSD, TNFRSF1A, KCNQ1, DYSF, GFAP, VIM, PINK1, FOXO3, MAPK1, SELENOK, TFRC, CLU, PSEN2, TNFRSF10B, INS, TP53, FKRP, XBP1, BECN1, NLRP1, TTR, MPO, APEX1, RAC1, TLR2, APP, POR, ICAM1, RACK1, DDIT3, NOTCH1, NR3C2

Column: jcav16p2103s1.pdf-0-Unnamed_1
Genes (46): STUB1, ATM, AIFM1, CAMK2G, ANK2, KNG1, ATF4, SQSTM1, SNAP25, AKAP9, TERT, MAPK3, PKD2, POMC, CACNB4, SNCA, HSF1, KCNE1, LPL, CALM1, EGFR, IGF1, HTRA2, MAP2K1, TGFB3, DNM1L, TTN, GSK3B, PON2, CP, JUN, PPARGC1A, TXN, SIRT1, PTPN11, CRH, ITIH4, PIK3CG, ITGB1, CTSB, PDIA2, PTGIS, SLC8A1, EIF4E, NLRP3, CYP2E1

Column: jcav16p2103s1.pdf-0-Unnamed_2
Genes (46): SERPINA1, GPR37, FOS, CDKN3, AGTR1, PTPN1, DHCR24, CD36, APOA1, UBQLN2, EIF4G1, SHC1, PML, TRAF2, SCN5A, HSPA5, FUS, DES, MAP2K7, SP1, BACE1, APOB, EPO, EGF, MAPK8, WNT1, CDKN1A, IGF2R, PLA2G6, VAPB, MTOR, PPP2CB, MYC, SLC2A1, MAPT, SOD1, EIF2S1, HSPA1A, CRYAA, CD40, QDPR, HERPUD1, CAV1, NFE2L1, PARK7, ENO2

Column: jcav16p2103s1.pdf-0-Unnamed_3
Genes (46): CAPN2, DRD5, CASP7, EP300, SERPINE1, HYOU1, PRNP, ELAVL1, RHOA, BCL2L1, CASP2, ALOX15, EIF2AK1, BAX, ANKZF1, PIK3R1, FAS, HSP90B1, CR2, G3BP1, PTK2, STIP1, ALOX5, MAPK9, GPX1, LRRK2, KEAP1, KCNH2, VWF, INSR, BDNF, TOR1A, GJA1, ERMP1, COMT, CCND1, SOD2, FASLG, AIF1, TLR9, HSPA1B, NFE2L2, RPS27A, MCL1, MYH7, TARDBP

Column: jcav16p2103s1.pdf-0-Unnamed_4
Genes (46): SELENON, AKT1, EIF2AK2, GSR, SREBF1, HMGCR, CDH2, MDM2, APAF1, ELN, THBS1, MAP3K5, GSTP1, ATXN3, SGK1, SRC, EGR1, NPPB, HLA-DRB1, CDK1, AGER, CYP1A2, VCAM1, PPARA, HLA-DRA, GAPDH, ZC3H12A, FN1, CYP1A1, ANXA5, NOS3, MAPK10, DNAH8, NFKB1, CDC42, PRKAA1, SERPINA3, CASP3, PARP1, HSPB1, SCN4A, HLA-A, PSEN1, MAPKAPK2, ABL1, TRPV4

Column: jcav16p2103s1.pdf-0-Unnamed_5
Genes (46): MFN2, CACNA1S, PXN, TGM2, PRL, HLA-B, PTGS1, UGT1A1, STAU1, PRDX4, PRKAA2, ACE, CAV3, ABCC8, UBQLN1, NR3C1, KDR, TH, COL2A1, CACNA1C, BRCA1, CTNNB1, EEF1A1, NOX4, CEBPB, TF, HSPA9, SESN2, SERPINH1, NPY, DSP, RUNX2, PPP1R15B, FCGR2B, H6PD, HSP90AB1, ATP2A2, MGST1, ERO1A, ERN1, OXT, BMP2, APOA4, G6PD, NGF, VEGFA

Column: jcav16p2103s1.pdf-0-Unnamed_6
Genes (46): CASP9, MAP1LC3A, TIA1, OPA1, STAT3, STC2, ATXN2, UBC, PRDX5, PRKCD, PDIA3, ESR1, IL6, CCR6, MMP2, HIF1A, IAPP, HFE, PPP1R15A, HSPA8, SPP1, PTGS2, SCN2A, HTT, RYR2, TXNIP, IREB2, CREB1, TLR4, TYR, TNFSF10, MYH6, NQO1, HSD17B10, FABP1, HP, ATF3, CYB5R3, P4HB, HSPD1, LDLR, BCL2L11, VDAC1, CASP8, VCL, BCL2

Column: jcav16p2103s1.pdf-4-Name
Genes (10): MMP9, TFRC, COL1A1, SERPINH1, SERPINE1, CDK1, SPP1, VCAM1, SLC2A1, CXCL8

Column: jcav16p2103s1.pdf-5-SERPINE1
Genes (6): SLC2A1, COL1A1, SPP1, CXCL8, SERPINE1, VCAM1

Column: jcav16p2103s1.pdf-8-MAZ
Genes (39): E2F6, TFAP2C, MYB, MAZ, ERG, ZNF384, JUN, EP300, IRF4, EBF1, GABPA, KLF4, FOXA1, BHLHE40, GTF2I, FOXA2, KLF9, MAX, LMNB1, MXI1, E2F1, KLF1, ARNT, ELF1, HDAC2, ETS1, ZEB1, EGR1, FOSL2, IRF1, FLI1, PBX3, ARID3A, KLF5, BCL3, FOSL1, GATA1, MED12, MEF2A

Column: jcav16p2103s1.pdf-9-MYC
Genes (39): POLR2A, SRF, NR2F2, TFAP2A, RNF2, RUNX1T1, SP1, VEZF1, TEAD4, TCF12, TFAP4, RUNX2, USF1, SMC3, PBX3, CHD1, SP4, BRD4, PPARG, TFAP2C, CDK8, CDK9, TCF3, BRD2, TCF7L2, CEBPB, STAG1, SUMO2, RAD21, SPI1, SMC1A, RUNX3, ZBTB7A, CBX3, USF2, CEBPA, NFIC, ZC3H8, MYOD1

Column: jcav16p2103s1.pdf-10-ZEB1
Genes (35): ERG, SMARCB1, MAZ, TCF12, ZNF263, BRD4, CREBBP, CREB1, RUNX1, ZNF92, FOSL1, GATA1, AR, TFAP2A, NFE2, NR2F2, FOXA1, EP300, SMC1A, ETS1, FLI1, FOXA2, TFAP2C, CTCFL, POLR2A, JUND, CTCF, MAFF, RUNX1T1, MYB, SPI1, CEBPB, GABPA, JUN, CEBPA

Column: jcav16p2103s1.pdf-11-CREBBP
Genes (33): ATF3, FLI1, MNT, ARNT, HNF4G, ELF1, MXI1, ERG, KLF4, BRD2, POLR2A, ELK4, FOXA1, FOXP2, MAX, BRCA1, TFAP2C, RUNX2, USF1, MAZ, RUNX1T1, HNF4A, TP63, GABPA, EP300, HDAC1, CTCF, EGR1, ETS1, ETV1, KLF1, E2F6, FOXA2

Column: jcav16p2103s1.pdf-12-MXI1
Genes (38): EBF1, STAT1, ZEB1, BRD2, CEBPB, CREB1, RFX5, ZNF263, ELK3, USF1, BHLHE40, MYB, MYC, TBP, TP63, RXRA, SMARCA4, USF2, SIN3A, WDR5, TFAP4, PHF8, TEAD4, NR2F2, MYBL2, BRD4, CTCF, ELF1, TFAP2C, SPI1, CEBPA, NRIP1, POLR2A, TFAP2A, CTBP2, ZNF384, SP1, MYOD1

Column: jcav16p2103s1.pdf-13-ERG
Genes (39): CEBPB, NFYA, NFYB, BRD2, SPI1, ARNT, BHLHE40, CDK8, E2F1, CTCF, TFAP4, NR2F2, CREB1, KLF9, BCL6, CREBBP, WDR5, TEAD4, GTF2I, ATF3, GTF2B, MAZ, BCL3, ZEB1, ETS1, ATF2, KDM1A, SMARCA4, BACH2, GABPA, BRD4, ZBTB7A, CDK9, TBP, CEBPA, CBX3, FLI1, SRF, PHF8

Column: jcav16p2103s1.pdf-14-E2F6
Genes (39): MXI1, FOSL2, FOXA2, JUN, EPAS1, MAX, FOSL1, MED12, HDAC2, HDAC1, KLF1, KLF3, FOXA1, IRF4, GABPA, ERG, MYB, HNF4G, JUND, EGLN2, EP300, KDM1A, ETS1, KLF4, ESR1, KLF9, IRF1, JUNB, KLF5, NFIC, FLI1, EBF1, ETV1, MYOD1, MAZ, NFE2, EHF, MECOM, GATA1

Column: jcav16p2103s1.pdf-15-NR2F2
Genes (38): TFAP2C, PBX3, ZBTB7A, RUNX1T1, ERG, E2F1, ZNF263, SMC3, TFAP4, USF1, TCF3, SMC1A, CEBPA, SRF, STAT5A, USF2, SUMO2, E2F6, SPI1, SMARCB1, SP1, RCOR1, TFAP2A, EP300, PAX6, SMARCA4, UBTF, STAG1, EPAS1, FLI1, RBPJ, EGLN2, TCF7L2, TCF12, EBF1, POLR2A, ZBTB17, YY1

Column: jcav16p2103s1.pdf-16-ESR1
Genes (39): MAZ, BHLHE40, IRF1, LMNB1, GABPA, ETS1, TCF12, IRF2, MAX, ASCL1, RUNX1T1, BRD2, KLF1, FOXA1, TEAD4, TFAP2A, RXRG, BRD4, MYB, NRIP1, JUN, ARNT, CDK9, SPI1, GATA1, BCL6, FLI1, KLF5, RUNX1, LMO2, HDAC2, TCF3, KLF4, HDAC1, HIF1A, NR2F2, PBX1, TFAP2C, FOS
